Paper: PMC10796008 (part 1 of 3)
Source: Rummagene, which extracts columns of genes from supplementary tables. Genes are given as human symbols even where the study used another organism, and not in the table's order.

Column: pone.0291995.s003.xlsx-common_up_genes_AD_v_models-m328_app_ps1
Genes (239): IGFBP5, P2RX7, IRF5, ERBIN, ARAP1, ZNF217, TCIRG1, CRTAP, MAPKAPK2, ID4, ID3, ANXA2, SAMD4A, IL6ST, CLU, IL13RA1, TRIM56, GNA12, PTTG1IP, RAB27A, RIN2, CMTM6, CAPG, TRIP6, PARVG, RRBP1, FAM111A, TMEM47, VASP, SPARC, CLEC5A, TRIM22, SERPINA3, TNFRSF1A, MS4A7, RNF130, IL10RA, EZR, VAMP8, ITPRIPL2, FOXJ1, MT1A, FGFRL1, LRIG1, C1QC, SUN2, ELF1, ANO6, C4B, ABHD4, MSN, PRKD3, BMPR1B, USP53, GNG12, CPQ, CXCR4, TLR2, PLCE1, ITGA5, DAB2, SIPA1, IQGAP1, POGLUT3, HCLS1, CD44, ITPKB, SRGN, RNASE4, ITGB2, CMTM7, RIN3, ITGA6, CD109, GNA13, ADAMTS1, INPP5D, KLHL6, RFX4, NPC2, NCF4, TNS3, ANXA5, ITGB5, TYROBP, FCGR2A, RNASET2, TEAD3, GLTP, TNFRSF11B, TGFBR2, NFE2L2, TRIM47, PBXIP1, C1QA, NFKB1, MAML2, AHNAK, RHOJ, NECAP2, ABCA1, DBI, MYO9B, PDLIM4, UNC93B1, B4GALT1, LAIR1, EEF1D, VAT1, TEP1, SOWAHC, RGS1, SSPN, ITGB1, HVCN1, MFAP3L, GALNT15, PTPRC, LHFPL2, CSF1, CLIC1, RUNX1, ARHGAP9, CEBPD, GSDMD, TLR4, FAM114A1, PARP9, NFATC1, RHBDF1, PDLIM5, FAM107A, SPATA13, SCRIB, PPP1R18, STAT3, SORBS1, S100A4, ARHGAP45, S1PR3, SOX9, CMTM3, AQP4, PADI2, IFI16, SLFN11, FGR, GEM, BMP2K, FAS, ITPRID2, MS4A6A, TBC1D2B, LAMP2, ANTXR2, PIK3AP1, RAPGEF3, PELI2, SPP1, SLC7A2, CLEC7A, RNF213, LCP1, CCL2, SLC11A1, CNN3, GFAP, CFLAR, RBM47, SLCO2B1, SZRD1, PHYHD1, CCDC88B, RELA, TNFRSF1B, SLC44A1, PLIN2, COL27A1, MOB1A, ANGPT1, RASSF4, ACSF2, TAGLN2, DHRS3, IFNAR2, KIF1C, GPSM3, TCF7L1, SYK, SYNGR2, GNG5, PFKFB3, LTBR, SLC39A1, SLC43A3, TGIF1, NEK6, MAFF, MCL1, TSPO, CYBRD1, MSR1, CYBA, EPHX1, SLC39A12, ANP32B, PIK3CG, CD151, DOK1, LCAT, NIBAN2, KCNJ10, SLC1A5, SMO, RAB29, FXYD5, ATP6V0E1, TJP2, ELF4, INPPL1, SLC14A1, TNIP2, TAP1, STOM, GSN, RHOC, PILRA, PLXDC2, SLC15A3, PTBP1, SOAT1, MYO1F, SLA, ELOVL5, CRB2, MTMR11, SLC12A4, DDAH2, ENTPD1

Column: pone.0291995.s003.xlsx-common_up_genes_AD_v_models-m292_gfap
Genes (274): DDR2, EGFR, LAT2, MFAP3L, MDFIC, TP53INP1, CRB2, C1orf162, C1R, TGIF1, RRBP1, SORBS1, DDAH2, C3AR1, NPAS3, C1S, TBC1D2B, BIRC3, COL27A1, VAT1, PARP9, HSD3B7, TCIRG1, LCP1, RHBDF1, PIM1, ENTPD1, SLC1A5, CD151, ATOH8, CARHSP1, KCNJ10, STAT3, RARRES2, C1QA, SLC44A1, IRF7, CCDC88B, ANXA1, PIK3CG, BACE2, TRIM47, RPS27L, PBXIP1, RELA, LCAT, TEP1, FAM111A, PLCE1, ARHGAP9, CAPN2, ELF4, MAP3K8, RESF1, DLC1, INPP5D, SOWAHC, PXDC1, SOX9, SYK, RASSF4, TLR2, GALNT15, TSPO, KLHL6, FGFRL1, SLFN11, CLIC1, PFKFB3, HVCN1, BAZ1A, PPP1R18, CD109, KLF6, EZR, SPARC, TUBB6, IFI16, NFKB1, TGM2, TMEM47, KIF1C, LATS2, CMTM7, EMP1, ZNF217, PTPRC, S1PR3, PLIN2, BMP2K, SLC15A3, ALOX5AP, NPC2, P2RX7, RNASE4, ARID5A, PLXDC2, TM4SF1, CRYAB, CD44, CEBPD, SLC43A3, USP53, IRF5, SLC7A7, IGFBP5, PAWR, PARP10, CASP4, TNPO1, TMEM43, RUNX1, TAP1, TNFRSF10B, IL13RA1, ITGA6, PTTG1IP, SLC1A3, NPL, C1QC, FSTL1, C1QB, STAT5A, ARHGAP45, UNC93B1, ARHGEF40, LAMB2, ARAP1, PREX1, TJP2, CFLAR, RNASET2, DBI, FAM107B, CMTM3, CNN3, CP, SPATA13, C4B, EPHX1, TRIM56, SDC2, ITGB8, TNFRSF1A, SDC4, ITPRIPL2, SYNGR2, NECAP2, SERPINA3, LAIR1, LAMP2, NUPR1, GSDMD, SLC3A2, RNF213, CFI, ANTXR1, SAMD4A, IQGAP1, CYBA, ABHD4, MS4A6A, GNA13, SMAD5, WWC1, NUAK2, SLA, CMTM6, SIPA1, RAB3IL1, PLEKHA4, SNX33, DOK1, RP2, GLTP, FAS, IL4R, CYBRD1, VSIR, AEBP1, ABCC4, ID3, NCF4, SLC11A1, AFF1, SLC39A1, TRIP6, AQP4, NACC2, TNFRSF12A, UHRF1, TLR4, WWTR1, NXN, ANGPT1, P3H2, CLU, SLC14A1, CCNG1, MICALL2, TYROBP, ERBIN, S100A4, IFITM3, MOB1A, LRIG1, MSN, IL6ST, TNFRSF1B, HSPB1, GSN, CD53, STX11, NADK2, MCL1, PLOD2, FAT1, RBPJ, GLIS3, GFAP, MT1A, PTBP1, VCAN, ITGB1, FOXJ1, PHYHD1, RHOC, NIBAN2, HCLS1, SQOR, EFEMP2, ITGB5, CSF1, PDLIM4, LTBR, CLEC5A, TGFBR2, MYO1F, S100A6, FCGR2A, CAPG, TRIM22, B4GALT1, LAPTM5, PSAT1, ITGB2, FLNC, PDLIM5, NEK6, DDIT4L, PTPN21, CDKN1A, IL6R, HSPB8, CCL2, NFE2L2, AHNAK, SLCO2B1, SLC12A4, ADAMTS1, FGF2, IL10RA, TNS3, ZFP36L2, PALLD, BCL2, CLEC7A, ANXA2, TAGLN2, IFITM2, PIK3AP1, ANXA5, MAFF, ABCA1

Column: pone.0291995.s003.xlsx-common_up_genes_AD_v_models-m83_bulbectomized
Genes (248): IQGAP1, SLC39A1, TBL1X, CEBPD, SMO, CLU, PPP1R18, CAPN2, EGFR, SOWAHC, FSTL1, IL18, PTMA, AEBP1, AQP4, SREK1, FCGR2A, NFIA, LCP1, VSIR, TNPO1, MDFIC, C1QB, PLIN2, ELK4, SUPT20H, GAB1, ACTL6A, TEAD1, IL6ST, RIN2, PARD3, FCER1G, CD44, CHSY1, TAGLN2, GSDMD, C1QC, STAG1, MID1IP1, HMGN5, VAMP8, MIER1, LRP4, PLOD1, EPS8, ELOVL5, CASP1, S1PR3, GNG5, LTBR, GABPA, IKBKB, TRPS1, TM4SF1, GDF11, PARP10, NPC2, BTG1, CYBA, CLK3, KLHL6, LAMB2, SRGN, LAMP2, SLC5A3, SDC4, GOLIM4, FOXN3, SDC2, OGN, FAM181B, GJA1, COLEC12, TAB2, ARHGAP17, CLK1, CNPY4, GFAP, GKAP1, FXYD3, RBPJ, ABCA1, ABHD4, ANXA2, ZBTB20, CD53, SLC15A3, MT2A, IFITM3, RIMKLB, ENTPD2, IL13RA1, FYN, S100A6, SPP1, TSPO, ACSS3, TRAM1, ZFP36L1, PRP4K, PHYHD1, VASP, ANGPT2, TEP1, ACBD5, GPSM3, STK3, RPS27L, PLEKHF2, SELENOP, ZCCHC24, KTN1, PTPRC, ARHGAP42, KANK1, HLA-DRA, RIN3, CALD1, CMTM6, NECAP2, ERBIN, SNAP23, MAPKAPK2, TUT7, IFITM2, COL1A2, SPG21, EYA2, IL10RA, SOAT1, BMP2K, RAB13, NUPR1, PRKD3, RHOC, ELK1, FBLN1, VAT1, EVA1B, PM20D2, KIAA0930, C1S, SNRNP48, SLCO2B1, NPAS3, SWAP70, ABI3BP, MCL1, DTNA, S100A4, ANTXR2, TRIM5, MSN, SPARC, TNFRSF1A, IRF2BP2, LRP10, WTAP, STAG2, SYNM, FXYD5, RFX4, HSPB8, HOMER3, ASXL2, IL6R, WLS, KLHL24, SALL2, TNS3, C1QA, VCAN, PTBP1, ISYNA1, CXCR4, CBFB, RASGRP3, ELF1, IFI30, BCAT2, TMEM47, MAML2, DBI, RNASET2, PAX6, SH3BP4, AKAP13, CAPG, CKS1B, ZFP36L2, CP, ITGB1, ITGB2, LAPTM5, C1R, ZFHX3, RAB27A, LCAT, UNC93B1, FGFR1, MAF, ANXA1, CNIH4, HNRNPH3, SOX2, TYROBP, PARP9, CNN3, COL8A2, FXR1, AMER2, STAT3, DLC1, NACC2, PIK3AP1, RASSF4, MS4A6A, AQP1, EMX2, CLIC1, ITGA6, PTTG1IP, CMTM7, SAV1, CD151, EFEMP2, GPRC5B, NKTR, LHFPL2, HSPB1, LATS2, SLC14A1, ARHGEF10L, TGFBR2, RHBDF2, MAPRE1, NEK6, VEZF1, SPATA13, ANO6, NPL, BMPR1A, PBX3, KAT6A, PDGFRB, NIBAN2, EPHB4

Column: pone.0291995.s003.xlsx-common_up_genes_AD_v_models-m141_pws
Genes (218): C1R, RUNX1, ADH1A, RHOJ, ABI3BP, PRELP, MAP3K20, DOK1, EPHA2, ATOH8, RHOC, CMTM3, NPC2, FAT1, LTBP1, RPS27L, CD109, AFF1, CDK2, CDKN2A, TRIM56, ANTXR2, SLC7A2, PPP1R18, S100A6, RNF213, PIM1, PLIN2, TGFB1I1, IL4R, EMX2, LLGL2, FMO4, KLF6, PLOD1, RRBP1, FKBP5, BAG3, TRIP10, TGFBR3, B4GALT1, EGFR, VCAN, FAS, TUBB6, LAMP2, TEAD3, IL1R1, TRIOBP, SRPX2, SRPX, CKS1B, EMP3, TNS1, ANXA1, DLC1, MAP3K6, SPP1, ITGA5, ANXA2, CDKN1A, GALM, LTBR, VASN, TGM2, TCF7L1, ITGB1, EPHB4, PARP9, GSN, IFITM2, TES, HSPB1, RHBDF2, S1PR3, SLC43A3, RNASE4, NFE2L2, CASP4, MAFF, FAM114A1, C1S, KLF2, MSR1, CEBPB, FZD7, COL1A2, ADAMTS1, IQGAP1, DDR2, MT1A, TSPO, RAB20, IGF2BP2, PALLD, PDLIM5, COLGALT1, GYPC, SMTN, LATS2, TRIM47, MYOF, CYBA, MAP3K8, CP, KANK2, EVA1B, PIDD1, TGIF1, CAVIN1, FSTL1, UHRF1, LAMB2, IFI16, PDGFRB, CMTM7, EMP1, NIBAN2, MSN, KCNE4, ARHGAP42, MRGPRF, LRRC32, S100A4, ITPRIPL2, YAP1, VASP, RIN3, TAGLN2, AEBP1, BOC, S100A10, CHST14, EFEMP2, ID3, SERPINB6, TNFRSF1A, MSRB3, ZFP36L2, KLF4, GSDMD, TLR4, IRF7, LMNA, PTBP1, GNG12, AHNAK, TP53INP1, CSF1, OGN, EFNA4, FAM111A, CLIC1, TNFRSF12A, ZNF217, CCDC102A, SERPINA3, SLC1A5, ADAM33, MLKL, PLOD2, TEAD2, ZFP36L1, AQP1, FBXL7, TM4SF1, CASP6, TEAD1, PLA1A, PLPP1, CCNG1, EMILIN1, CCL2, NFKBIA, SAV1, YBX3, SLFN11, CD44, COLEC12, PLEKHO2, TNFRSF1B, ELF4, STOM, TNFRSF10B, HOMER3, TGIF2, BAZ1A, DSE, TNFAIP3, MOB1A, A4GALT, TRIP6, GLI2, LPP, GPC4, SWAP70, CALD1, PLEKHF1, RBPMS, NUPR1, ELF1, IL6ST, TAP1, TGFBR2, TRIM22, INHBB, CRTAP, CEBPD, BGN, CAPG, EPHX1, WWTR1, PPIC, ACKR3, CSRNP1, TLR2, ANTXR1, PARP10

Column: pone.0291995.s003.xlsx-common_up_genes_AD_v_models-m102_grid2
Genes (184): PRKD2, YAP1, SOAT1, AEBP1, IFI30, AHNAK, TRIM22, ANTXR2, TBX3, TJP2, SPARC, IRF5, ACACB, PBXIP1, RAPGEF3, FAM107B, DDIT4, TBXAS1, RORA, TM4SF1, CLU, IL6ST, TLE4, HSPA2, CALML4, PPP2R1B, OSBPL11, CNN3, HIF3A, YBX1, TIMP3, ANTXR1, CYBA, NOTCH1, PRELP, SLA, DNAJC1, CHPT1, SLC22A5, PADI2, CSRP2, NEK6, TNFRSF12A, EDA, NIBAN2, EBF1, ANKZF1, HSPB1, RXRA, HEXD, ZFP36, GJA1, GAB1, IL6R, CLIC1, NFE2L2, DNAI4, PTPN13, LAIR1, OGN, COLEC12, ARAF, TTC28, SPATA13, ZIC3, MSN, ATP6V0E1, NEO1, CBFB, TLR2, CALD1, FOXO1, CLEC7A, GPC4, NFIA, FBLN1, BAG3, TMEM216, WDR20, AFF1, SORBS1, MECOM, SOX9, IQGAP1, METTL17, LIMS1, ZBTB20, SLC25A20, TCAP, BMP1, SDC4, WWTR1, MGST2, CMTM3, LAMA2, RIMKLB, TGFB2, LTBP3, PRKX, PRDX6, NPL, SMO, TBC1D1, SLC39A11, RREB1, PHF3, NUPR1, PHGDH, FMO4, SMAD5, RRBP1, P4HA2, PLXDC2, PHF21A, TP53INP1, PFKFB3, ACKR3, PLOD2, ABHD4, S100A10, CDKN1A, SQOR, TGFBR1, PDLIM5, KANSL1L, HSD3B7, STXBP4, RARRES2, EPS8, PDLIM1, VCAN, GNG5, FAM89A, HS1BP3, EGFR, MAP3K5, GALM, SLC43A3, BGN, PLBD1, FRMD6, ELK4, RBM4B, BANP, SLC14A1, HOMER3, SREK1, CD151, FCGRT, RNASET2, ID4, WWC1, TXNIP, ENAH, PDLIM4, NOTCH2, FRYL, CFLAR, ACSF2, MDFIC, ZFP36L1, AQP4, B4GALT1, ECHDC2, CD44, GJA4, COL1A2, RHBDF1, TES, SMOX, ATL3, PCDH18, KLF4, DYNLT1, TSPO, CRTAP, CKS1B, GADD45G, ID3, HMGN5, HNRNPH3, CP, WIPI1, BOC

Column: pone.0291995.s003.xlsx-common_up_genes_AD_v_models-m57_insm1
Genes (152): NDE1, FGFRL1, HEYL, RAB29, GALM, BCL6, TGIF1, SIX5, LTBP3, CYBRD1, CCDC102A, PTTG1IP, NFIB, DLC1, TMEM150A, CDC42EP4, SNX33, TEAD2, PIK3CG, DPYSL3, VASN, ITGB4, SRPX, SLC15A3, SEPTIN8, TRIP6, MAVS, SMO, SPECC1L, BNIP2, EZR, SLC1A3, YAP1, ANGPT2, SOX2, RIPK1, SLC39A12, CD151, TCF7L1, ANXA2, SPR, RHBDF1, SALL2, SWAP70, WWTR1, COBL, C1QC, HEY2, CBFA2T2, TGFB2, PXN, CXCR4, ITM2C, SSH3, TEAD3, HSPB8, IGDCC4, EMILIN2, S100A6, CDK19, FCSK, CALML4, SERTAD3, HMG20B, DDB2, ITPRID2, FYCO1, LRP4, ADD3, TEX14, HEPH, NOTCH1, MYO10, SMAD5, PKD2, EFNA4, RBM47, TYROBP, SLC11A1, FZD7, AQP4, RBPMS, CTDSP2, BDH2, LAMP2, ZFP36L1, PDLIM1, TRIP10, SDC4, PPP1R3B, MS4A7, KANK1, ITGB5, SORBS1, TNFAIP8, NXN, PDGFA, NUPR1, EDA, HSD17B7, ZNF423, LTBP1, FGFR1, MAML2, CAPG, LIMK2, CAPN2, IFITM2, PELI2, SOX9, ATL3, DGKG, BAG3, SPG21, ABHD4, TUT7, LAMB2, NEDD4, VAMP8, HVCN1, NUAK2, DNALI1, PARD3, ANKZF1, DTNA, RUNX1, IGFBP5, MTMR11, NIBAN2, FRMD6, PLEKHF2, NACC2, INPPL1, RHOC, ASCL1, SPARC, HSPB1, NECAP2, AHNAK, KIAA1958, TCF7L2, IFNLR1, MAPKAPK2, DDIT4L, FCGRT, GADD45G, BMPR1B, TGIF2, RNF135, MOB1A, GAB1, GPR146

Column: pone.0291995.s003.xlsx-common_up_genes_AD_v_models-m233_xbp1
Genes (212): DOCK5, TGFB1I1, JDP2, RNASE4, GJA1, TCF7L1, TMEM47, NEDD4, LPP, ABLIM1, ANXA2, ADAMTS1, FBLN1, KLF4, IFITM3, COLGALT1, WWTR1, KLF2, CLIC1, ITGB1, SAMD4A, LAMC1, CCDC102A, P4HA2, FOXD1, TAP1, SLC39A1, FOXC1, AHCYL1, TXNIP, COLEC12, GLTP, RHOJ, PBX3, MPZL2, FSTL1, RASSF8, NFE2L2, VASN, LMNA, CAPN2, MYOF, CRTAP, BGN, PLIN3, RHBDF1, SLC12A7, EFEMP2, IGDCC4, MCL1, HEBP2, MYH9, LAMB2, PALLD, CD99, CEBPD, EMP1, TSPO, SNAP23, PLEKHF1, MOB1A, CCNG1, CAVIN2, LATS2, TRIP6, ARAP1, TUBB6, GSN, FAM181B, PLTP, CMTM3, PLIN2, MDFIC, KIF1C, ANTXR2, AK1, PCDH18, CPQ, ACKR3, TRIM22, ITGA5, AHNAK, TBL1X, TMEM43, CTSH, BIRC3, ZFHX3, LAPTM4A, GALM, PRKX, TAGLN2, PBXIP1, PKD2, NFATC3, SPARC, IL6ST, EBF1, COL8A1, LTBR, TMEM39A, GYPC, DDR2, FCGRT, EMP3, CHST14, RNASET2, FAM114A1, GPC4, ZIC1, CAVIN1, DAB2, ITGB5, FRMD6, BAG3, PLXDC2, LAMP2, KCNE4, SDC2, CD109, CASP7, ID3, YAP1, CD44, PMFBP1, EEF1D, C1QB, COL1A2, TNFRSF1A, CALD1, WIPI1, PHF3, C1QC, NXN, PARP10, OGN, MSX1, SPART, EPHX1, ANGPT2, PLOD2, SYNGR2, IFI16, RHOC, PPIC, SERPINB6, S100A10, PDLIM4, VCAN, ZFP36L2, GNG12, AXL, SMO, CGNL1, GNG5, WLS, CMTM7, CSF1, HSPB1, ASPH, CRYAB, RXRA, RPS27L, YBX3, SSPN, KLF6, C1R, TAL1, ANXA5, LAMA2, AEBP1, CDKN1A, HSPB8, PLEC, ANXA1, ABI3BP, TGM2, TCF7L2, PDGFRB, IRF7, PARP9, TNFRSF10B, ANTXR1, RORA, ABCA1, TM4SF1, LTBP3, AQP1, DDIT4L, ITM2C, BMPR1A, PEAR1, NUPR1, KANK2, EMILIN1, FAS, RHOQ, SASH1, RBPMS, RRBP1, EGFR, FZD7, EFEMP1, IFITM2, CYBA, STEAP3, CP, IFI30, RIPK1, SLC7A2, TGFBR2, STK3, TIMP3

Column: pone.0291995.s003.xlsx-common_up_genes_AD_v_models-M19A_apoe3_w_TBI
Genes (273): PTPRC, MSR1, MYOF, TAL1, CRB2, ACSS1, SLC43A3, TCF7L2, NFE2L2, AQP1, LCP1, MT1A, IGFBP5, LRP4, P2RX7, PYROXD2, GNA13, FGFR1, CYBA, MERTK, BMPR1B, AHNAK, NECAP2, NXN, SLFN11, NCF4, ITPKB, DBI, GJA1, RIN2, ELOVL5, SOWAHC, TNFRSF1A, ATOH8, VAMP8, HSPB8, ADGRG1, ITGB5, GLIS3, RHBDF1, HCLS1, ERBIN, TLR2, PLXDC2, SOX2, TAGLN2, SLC14A1, TRIM56, GPR146, ARAP1, CASP4, TMEM47, SPATA13, CLIC1, ANTXR1, SMAD5, PAX6, PTBP1, PIK3CG, ARHGAP45, YAP1, FAS, ITGA6, NPC2, ITPRID2, ZCCHC24, PRKD3, SLCO2B1, PARP9, CD44, TAB2, CNN3, RAPGEF3, TEAD3, TGFBR2, SPP1, IRF7, BHLHE41, ENTPD1, ZIC2, DDAH2, PLIN2, PLXNB1, VAT1, UNC93B1, PRELP, MSN, MYO10, PDLIM5, FGR, ITGB8, TNFRSF1B, TNFAIP8, RIN3, RFX4, EZR, PDLIM4, CYBRD1, SELENOP, MOB1A, B4GALT1, AQP4, SMO, TSPO, CPQ, DHRS3, FMNL2, MS4A6A, ANXA2, ABCA1, SQOR, SYK, DDR2, IFITM2, LAMB2, CEBPD, HVCN1, RP2, ID3, VASP, RASSF4, IRF5, FAT1, STAT3, TGIF1, EPHX1, NINJ1, TAP1, SIPA1, GNG12, PBXIP1, DOK1, PADI2, RGS1, GFAP, SLC1A5, CLEC7A, C1QA, IL13RA1, PALLD, ARHGAP17, SOX9, SASH1, SYNGR2, C4B, NPL, ZIC1, TGM2, PPP1R18, SLC39A1, TEAD1, ITGB1, FGFRL1, MFAP3L, SLC7A7, FOXJ1, TRAM1, CD109, PLCE1, SERPINA3, KLHL6, IFI16, BGN, CP, PLSCR4, ENTPD2, YES1, TYROBP, NEK6, USP53, ITGB2, TEP1, SOAT1, SPARC, SLC15A3, ZFP36L2, SLC25A18, NFATC1, TRIM22, DAB2, IL4R, SLC7A2, GPSM3, ZFP36L1, CMTM6, FAM111A, WWTR1, PTTG1IP, SRGN, TCIRG1, PLBD1, LAIR1, ITPRIPL2, SZRD1, PELI2, STEAP3, RFX2, FCGR2A, LAT2, CXCR4, NFKB1, TM4SF1, S100A4, ID4, SLC11A1, MS4A7, SLC16A9, NOTCH2, RUNX1, PLOD1, TRIP6, IQGAP1, TNS3, RNASE4, CLU, CAPG, PARVG, IL6ST, BMPR1A, COL8A2, S100A6, IL10RA, GSN, LTBR, CMTM3, EFEMP2, ELF4, PHYHD1, LRIG1, RARRES2, CD151, BACE2, TLR4, STAT5A, BAG3, HBP1, PARP10, RBM47, CSF1, ANO6, LRP10, MYO1F, LAPTM4A, C1R, S1PR3, GSDMD, ABHD4, RRBP1, ITGA5, GALNT15, C1QC, ATP6V0E1, STOM, LHFPL2, CLEC5A, NPAS3, SDC2, RHBDF2, LAMP2, SCARA3, PIK3AP1, C1S, ARHGAP9, NDE1, AEBP1, ANXA5, CFLAR, ANGPT1, RHOC, CCL2, INPP5D, CASP1, MAVS

Column: pone.0291995.s003.xlsx-common_up_genes_AD_v_models-m270_cstb
Genes (232): LIMS1, PRKD3, RPGR, OSMR, SOCS4, LRP4, ACKR3, NEK7, ANGPT1, CTSH, IGDCC4, RASGRP3, PAX6, SH3BP4, MYO1F, SLCO2B1, EPS8, GNA13, STOM, VCAN, B4GALT1, SOAT1, BCL2, PPP1R14B, RFX4, MRAS, MAP4K4, FCGR2A, BMPR1B, CP, ISYNA1, POU3F2, AQP4, ZNF395, ITPRID2, TCF7L1, ADGRG1, CCDC102A, PRDX6, PBXIP1, TSPO, SRGN, ZNF24, RAMP1, CMTM3, PRCP, NAV2, FCER1G, NPL, RHOQ, ABI3BP, SLC43A3, CEP104, C1QC, GNG5, PDLIM4, RNF135, CRYAB, CXCR4, SMARCC1, CD151, CD53, CHPT1, NPC2, DAAM1, LAMP2, BNIP2, ECM2, DDR2, SYNGR2, ANTXR2, C3AR1, BMP2K, VSIR, POGK, ARAP1, FXYD5, TNS3, TRPS1, CD44, GJA1, GRAMD2B, SLC7A2, GFAP, LRP10, CEBPB, VIM, KIAA1958, AK3, LCP1, SLC7A11, CKS1B, CTBP2, S100A10, TGFBR2, SLC44A1, COL1A2, FLI1, SLC2A1, KANK1, CD163, ITGB8, MAPRE1, CLIC4, TGFBR1, RIPK1, ABHD4, RGCC, SASH1, TYROBP, ITPKB, TLR2, DAB2, PLIN2, MS4A6A, GPT2, BCAT2, BBOX1, FAM107B, TMEM170A, PTTG1IP, TMEM176A, RIN2, SLC5A3, CLU, RHOJ, WTAP, SERPINA3, LAPTM5, EGFR, TMEM176B, FNDC3B, PARP10, LMNA, USP53, NFATC1, ELF1, MERTK, APLNR, RNASE4, CMTM6, DOK1, CEBPD, LRIG1, ZC3HAV1, PARP9, CLEC7A, PIK3CG, SLC11A1, TRIM22, PLXNB1, IFI16, NADK2, ERBIN, SLC15A3, IFITM2, C1QA, NFE2L2, CAPG, NR2F1, IL13RA1, SNAP23, CNN3, CCNG1, DPYSL3, CPQ, PCDH18, ALOX5AP, LRRC8A, ZIC3, KIAA0930, BAZ1A, TLR4, DOCK1, LRCH4, ZCCHC24, TIMP3, CHSY1, SLC25A18, RUNX1, CYBA, RAPGEF3, C1QB, PMP22, GPNMB, PIK3AP1, SLC12A4, AXL, TRIM8, PELI2, PTH1R, SLC25A20, SMOX, PTPRC, CCDC80, SOX2, GATM, GPR146, H2AJ, SLC39A12, ENTR1, S1PR3, DBI, SUPT20H, SERPINH1, SDC2, PALLD, FERMT3, IFI30, RFTN2, FXR1, RASSF4, PLCE1, ITGA6, AGO3, ITGB2, MYO10, INPPL1, CASP1, TSPAN6, ANTXR1, SMO, CDKN1A, PREX1, PPIC, ITGB3, HGF, RHOC, MOB1A, CYBRD1, RAB13, IFNAR2

Column: pone.0291995.s003.xlsx-common_up_genes_AD_v_models-M14A_SOD1G93A
Genes (245): C1QC, IFNAR2, PARP9, SOX2, INPPL1, CAPG, TEAD1, SLA, SLC39A1, IQGAP1, RFX4, ENTPD1, PRELP, LRP10, PTTG1IP, COL27A1, ANO6, ECM2, TLR2, NUPR1, PDLIM4, NXN, PLCE1, CD44, SOAT1, SLFN11, ARAP1, CD109, PPP1R18, ITGB5, SRGN, SOWAHC, CD151, PAWR, STOM, S1PR3, CLU, VCAN, SIPA1, EMP3, AEBP1, LAT2, PYROXD2, P3H2, PALLD, LAMP2, PDLIM5, NCF4, CLEC5A, IRF5, TNFRSF11B, ITPRID2, SLC14A1, PHGDH, MAPKAPK2, NEK6, TGIF1, CSF1, NOTCH2, DBI, RASL12, TAP1, EMP1, TNFAIP3, SUN2, S100A6, HCLS1, RBM47, IL13RA1, PIK3AP1, TLR4, P2RX7, CFLAR, LTBP3, GFAP, ARHGAP45, LAMA5, TEP1, SLC5A3, SCARA3, MSR1, SLC11A1, LRIG1, MSN, TYROBP, IL10RA, CRB2, BMP2K, IFI16, WLS, GALNT15, NPC2, GNA13, PELI2, TSPO, WWTR1, NFATC1, DOK1, MS4A6A, PLXDC2, CEBPB, LAPTM4A, CMTM7, TCIRG1, TRIM22, TNFRSF1B, MYO10, YAP1, PLIN2, RELL1, KANK2, ADAMTS1, ANGPT1, PARVG, DOCK6, PLSCR4, PADI2, CCDC88B, TNFRSF1A, SLC15A3, COL1A2, HVCN1, SCRIB, ERBIN, RELA, GPSM3, SMO, NIBAN2, CEBPD, CHST14, RIMKLB, CYBA, TAGLN2, DAB2, RAB29, C4B, FCGR2A, SLCO2B1, TGFBR2, RHOC, APLNR, HEY2, ANXA5, HSPB1, ITGA5, PHYHD1, SYNGR2, PLXNB1, PXN, IGFBP5, STAT3, SDC2, CNN3, RHOJ, ID3, CLIC1, ELF4, CMTM6, ZFP36L1, TRAM1, ENTPD2, SYK, ABCA1, FGF2, FGR, IL6ST, FXYD5, LAMB2, TNFRSF12A, TGFB2, SOX9, LHFPL2, B4GALT1, TUBB6, NOTCH1, TJP2, EZR, NFE2L2, INPP5D, SLC39A12, KCNN3, GJA1, MYO1F, C1QA, ITPRIPL2, VAMP8, SLC12A4, RUNX1, ZFP36L2, MYO9B, LTBR, MAVS, RGS1, ITM2C, TM4SF1, IRF7, PARP10, SZRD1, S100A4, CERS2, SSH3, SMAD5, MT1A, LAIR1, RRBP1, MCL1, ACSS3, PTPRC, MTMR11, UHRF1, PTBP1, S100A10, C1S, PIK3CG, NECAP2, TCF3, KLHL6, GLIS3, C1R, MYOF, PXDC1, PBXIP1, CLEC7A, ID4, VAT1, ABHD4, SERPINA3, ITPKB, BHLHE41, CTDSP2, CYBRD1, TMEM47, AHNAK, SPARC, EFEMP2, FAM111A, ENTREP1, UNC93B1, MRGPRF, SLC7A7, SLC43A3, BGN, RFX2, RNASE4, ITGB2

Column: pone.0291995.s003.xlsx-common_up_genes_AD_v_models-M65A_CK-p25_model
Genes (250): TLR2, HVCN1, ACSF2, PHYHD1, FGR, PARP9, TGIF1, MFAP3L, ENTPD1, TLR4, HCLS1, ABHD4, ARHGEF10, AEBP1, INPPL1, FCGRT, EPHX1, BGN, S100A6, SPARC, UHRF1, RUNX1, ITGB5, CDKN1A, SLC11A1, MT1A, C1S, CFLAR, NOTCH1, TGM2, TMEM47, IFI16, RIN2, C1QA, TCIRG1, FAM107A, ELF1, FSTL1, ANXA5, SERPINA3, SLA, SYK, DDR2, TRIM56, EFEMP2, RASSF4, SOAT1, S100A10, CLU, SLC43A3, CNN3, C1QC, SP1, PTBP1, GAB1, TSPO, MS4A6A, GFAP, INPP5D, CMTM6, LAT2, YAP1, TAP1, SRGN, LAPTM4A, CLIC1, KLHL6, SLC7A2, ZNF217, ARHGAP45, STOM, QDPR, IGDCC4, PBXIP1, PRELP, PARP10, LCAT, MEGF10, LTBR, ADAMTS1, CASP4, VAMP8, CERS2, TM4SF1, C4B, BMPR1B, ITGB8, STAT3, NCF4, PRKD3, SOX9, PIK3AP1, ANLN, NFE2L2, PLCE1, SLCO2B1, DHRS3, MID1IP1, ACACB, GLTP, C1R, SUN2, ADIPOR2, TRIM22, IRF5, RNASE4, CD109, PTTG1IP, CARHSP1, ITPRID2, FBLN1, TNS3, MSN, ZFP36L2, SNX33, SAMD4A, PSD2, LRP4, DBI, LAMB2, PDLIM4, NPC2, ITPRIPL2, USP53, EVA1B, LAMP2, MYO1F, CDC42EP4, SLC39A1, FXYD3, SQOR, TNFRSF1A, IL6ST, SOWAHC, PDLIM5, CYBRD1, NFKB1, LCP1, FAT1, GPRC5B, PADI2, ZCCHC24, WLS, RAPGEF3, NOTCH2, KANK2, BAZ1A, UNC93B1, PTMA, ARAP1, EGFR, GNG5, CAPN2, ID3, GSDMD, MYO10, PDGFRB, COL27A1, UNG, IGFBP5, CAPG, SZRD1, S1PR3, SPP1, AHNAK, SIPA1, SLC14A1, HSPB8, RRBP1, FGFR1, GSN, S100A4, ITGA6, TGFBR2, ZFP36L1, NECAP2, NPC1, AQP4, GJA1, PHGDH, ELOVL5, ITGA5, PLEKHA4, CPQ, GNA13, IL13RA1, MYH11, ERBIN, LZTS2, CD151, IRF7, IFITM2, SELENOP, CASP1, KCNJ10, IL4R, ABCA1, IL10RA, COL1A2, SCARA3, CSF1, PSAT1, COLEC12, ID4, SLFN11, ANXA2, ITGB2, LTBP1, ZFHX3, PPP1R18, ITGB1, MERTK, PTPRC, MCL1, TJP2, RHOJ, CD44, CP, NXN, CLEC5A, PARVG, CYBA, TRIOBP, FAM111A, SYNGR2, PLIN2, P2RX7, CAVIN1, TNS1, TEP1, PLXNB1, PLXDC2, VAT1, FCGR2A, PIK3CG, ITPKB, MOB1A, QKI, ANGPT1, NFATC1, LAIR1, NIBAN2, TYROBP, TNFRSF1B, LRIG1, TIMP3, SLC39A12, B4GALT1, CSRP1, BMP2K

Column: pone.0291995.s003.xlsx-common_up_genes_AD_v_models-M24A_TDP-43_antisense
Genes (214): CNN3, IFNAR2, ENTPD2, PAK2, LRP10, STAT3, PIK3CG, SLC43A3, SPP1, S100A6, SYNGR2, TMEM43, NPL, CEBPD, PLIN2, ATP6V0E1, ELK1, NFE2L2, MSN, FGFRL1, RNASET2, ITPRIPL2, IL4R, CNKSR3, AEBP1, STEAP3, CASP1, GADD45G, ZNF217, CP, NINJ1, ABHD4, AHNAK, CLIC1, NDE1, CDKN1A, ELF1, PARVG, RUNX1, ALOX5AP, SOX9, STON2, LAT2, PSAT1, MS4A7, RO60, MAPRE1, NUPR1, TLR2, TP53INP1, UNC93B1, SLC15A3, ICE2, KLF6, MICALL2, TAGLN2, TNFRSF1A, LAMB2, SPARC, ILK, FAM111A, PLEKHF2, ANXA5, TSPO, TNFRSF1B, S1PR3, TEP1, SLC7A2, TGM2, CLEC5A, GNG5, SLC7A7, RPS27L, SALL3, NECAP2, CXCR4, BAG3, RHOC, SLC1A5, CLU, CDK2, B4GALT1, PCBP2, STOM, MS4A6A, HSPB8, PARP9, EMP3, CAPG, GFAP, TYROBP, AQP4, IRF7, CRTAP, IL6ST, PALLD, KANK1, SERPINB6, VAT1, TCIRG1, TMX1, SRGN, ZFP36L1, TTN, IL1R1, LATS2, RESF1, FMNL2, SPTSSA, NEK6, IFI16, IFITM2, PPP1R18, PRCP, ABCA1, MT1A, FCGR2A, DAB2, CD151, NFATC1, C1QA, SIPA1, MSR1, ROCK1, IGFBP5, CYBRD1, CSF1, SERPINA3, BMP2K, CD44, PLCE1, LAIR1, SOX2, NPC2, IL13RA1, TRIM22, LRIG1, ELOVL5, ITGB2, FGFR1, COLGALT1, ITGB5, FAM107B, EMP1, LHFPL2, GLTP, CCL2, PDLIM5, LCP1, CBFB, IRF5, LAMP2, GABPA, CYBA, BNIP2, MOB3C, PBXIP1, RHBDF2, TCF7L2, FSTL1, TRAM1, CLEC7A, C1QC, HCLS1, RNASE4, EFEMP2, CMTM3, CD109, FAT1, NOTCH1, PLOD1, WWTR1, RIN2, LRP4, PDLIM4, DSE, CMTM7, TGIF1, S100A4, ELF4, ITGB1, INPP5D, RAPGEF3, S100A10, LTBR, HEY2, ACSF2, HVCN1, STAT5A, PIK3AP1, CMTM6, TAL1, DBI, SLC39A1, TLR4, KCNJ10, CCNG1, ERBIN, TGFBR2, SLC11A1, PTPRC, VAMP8, SLC14A1, TAP1, SLFN11, CHST3, CFLAR, ID3, ANXA2, EPHX1, MAML2, RHBDF1, LAPTM4A, NFATC3
